Paper: PMC9114392
Gene lists read by software from the paper's tables and supplementary files (Rummagene). Names were converted to human gene symbols, whatever the organism studied; row order is not kept.

Column: 41467_2022_Article_30525.nxml--Knock-down_of_factor
Caption: shRNA screen and knocked-down individual transcription factors or co-activators expressed in MCF7 cells (Table **1**)  Transcription factors and co-activators that regulate CPA activity of the proximal PAS of PTENEP300KAT5EP400ACTL6AKAT2BING3MORF4LBRD8RUVBL1KAT2ASIN3ANPM1SPT16SMARCCSSRP1CTCFRAD21SMC3BARD1NELFEBRCA1SPT4SPT5CDC73NELFBTCERG1USP22CDK9
Genes (30): CDKN1A, CEBPB, E2F1, EGR1, ELF1, FIP1L1, FOS, FOXA1, GABPA, GTF2F1, IRF1, JUN, JUNB, JUND, MED1, MED12, MYC, NFYB, RELA, REST, RFX5, RXRA, TAF1, TAF12, TAF7, TBP, TCF12, TFAP2A, TFAP2C, YY1

Column: 41467_2022_Article_30525.nxml--Knock-down_of_factor_1
Genes (26): ACTL6A, BARD1, BRCA1, BRD8, CDC73, CDK9, CTCF, EP300, EP400, ING3, KAT2A, KAT2B, KAT5, NELFB, NELFE, NPM1, RAD21, RUVBL1, SIN3A, SMC3, SSRP1, SUPT16H, SUPT4H1, SUPT5H, TCERG1, USP22
